Paper: PMC8185083
Gene lists read by software from the paper's tables and supplementary files (Rummagene). Names were converted to human gene symbols, whatever the organism studied; row order is not kept.

Column: 41467_2021_23667_MOESM5_ESM.xlsx-500ms_de_prot_LSC_PROG_vs_BLAST-gene
Caption: for blasts and the combined group of LSC & progenitors (Fig. 4b, Supplementary Data **2**)  Supplementary Data 2
Genes (54): NCF4 TMSB4X SKP1 RPS24 LDHB PRTN3 CST7 RETN NPM1 LGALS1 LPCAT2 HSPE1 VIM PRDX1 LYZ CALML5 NUCLEOLIN RPS5 MIF S100A8 HLA-DRB1 DCD RPS13 RPL17 MPO RPL10 APMAP SRSF1 FUS ANXA3 P4HB PGD ANXA5 S100A9 ELANE G6PD RPL26 CTSG RPS27 RPL36 RPL37 HLA-DRB3 MNDA AZU1 RAB32 S100P ANXA6 S100A11 GNB2 GSN PTMA TPM4 NPC2 FRMPD2

Column: 41467_2021_23667_MOESM5_ESM.xlsx-bulk_heatmap_prots-gene
Caption: for blasts and the combined group of LSC & progenitors (Fig. 4b, Supplementary Data **2**)  Supplementary Data 2
Genes (451): RPL13A DNAJC8 RPL3 HNRNPK RPS5 NPM1 ZNF570 TRA2B HMGB2 AHCY ELAVL1 ARPC5L GAPDH RPL26 PTGES3 GNAI2 WDR12 RPL35 RPS15 GORASP2 RNASE2 COPE RPL36AL RPS27A SUMO1 DNASE2 PAICS WDR1 EIF3G RPS15A RPS12 NIBAN1 RPS14 TSPO VIM SNRPG CD44 PPA2 ATP6V1A CORO1A HEBP1 SSR3 MCM6 S100P RPS9 HNRNPF PPME1 GSN CCT4 S100A12 ARHGDIB FEN1 SRSF5 CYBA HMGA1 CORO1C GNS RPL36 PTPN6 RPL4 RCC2 ITGAM TCIRG1 YARS1 LTA4H FUS RPL23 SDCBP MATR3 IFI30 IARS1 ANXA1 FCER1G HK3 CTSZ PRDX2 ST13 CSTB GRN CALR CCDC158 TCP1 GM2A SFPQ S100A11 MPO DHX15 ARPC5 H1-3 GPX1 ILF2 HMGN3 PGD DDX18 CASP1 RPL35A ATP6V1C1 ATP6V1G1 PRTN3 ICAM3 FTL NAGK MACROH2A1 HP HSPA5 OXSR1 GOT2 HMGN2 RPL17 ITGB2 SERBP1 ATIC CDC42 RPS4X RPL6 WIPF1 NCF2 SEC22B DEK PABPC1 RPS20 NUCKS1 RPL10 NCF4 HSP90AB1 FERMT3 PSAT1 MCM4 LYZ NAA10 SLPI RBM3 TOMM40 YBX1 FLNA HMGB1 NECAP2 LRRC59 TRIM28 FAH PRDX1 SLC25A5 EEF2 SMCHD1 SERPINA1 COXFA4 RPS23 GLRX STMN1 GCA RUVBL2 RPL13 RETN DDX3X RPS16 SNX3 RPL37 ACTA1 GAR1 AHNAK RPS27 HLA-DRA TLN1 ADSL RAB3D ARPC1B GLO1 LIMS1 ANXA5 PPP3CA SSB S100A4 RPS2 ATXN10 PSMD4 VDAC1 SNRPA COTL1 CD2AP DYSF CLNS1A HNRNPA2B1 G3BP1 EIF4B RPA1 MAT2B HEXB TAF15 RPL7 SRP14 DUT ASAH1 PPIB EEF1G PSMD9 HNRNPA1 BST1 NAP1L4 MCM5 RPL12 RPL31 NOLC1 RPS13 SERPINB1 SOD1 SURF4 NONO CTSS MCM7 AKR1B1 DPYSL2 RBBP4 EIF4G1 GNB2 MNDA PDHB PA2G4 NPC2 FABP5 HSPD1 B2M S100A6 RPLP2 ANXA3 CBX1 AZU1 YWHAZ RAP1B OSTF1 FAU RPSA EEF1A1 ILK RPL23A RPL14 HSPA8 ATP5MC1 MRPL24 ANXA2 ATP5PD CAST SRSF2 LONP1 CTSA ATP6V1B2 SERPINB2 MYL6 RAB10 ELANE DOK3 SPTLC1 GNG5 DUSP3 RPS29 RPL27A EVI2B NUDC HSP90AA1 ANXA11 VASP APMAP TMSB4X FBL BIN2 LDHB STOM LYN PCMT1 G6PD ATP6V1H CTSG PSMB10 MT-CO2 NUCLEOLIN LMNA SRGN MTHFD1 ZNF689 PDIA6 NEK9 CACYBP MAT2A EEF1B2 CD53 TKT SRSF3 DDX39A STXBP2 RPL34 P4HB SEPTIN6 LRPPRC SRSF6 RPL15 RPS3 FCN1 NAP1L1 DCD RPS7 RPS27L SYK SNRPD2 RPS11 RAP2B RPS18 MICOS13 SET SERPINB10 PPP6C LCP1 HLA-DRB1 CTSD MCM3 RPL32 S100A8 PCNA FKBP4 AP3D1 PSAP SLC2A3 EIF5A LAMP2 RPL27 SRSF1 RPL5 RPS25 HSPE1 TAP2 RPS21 BTF3 RPS3A RANBP2 IDH1 NAMPT AARS1 RPS24 ANXA4 HNRNPA0 MYO1F APEX1 PYGL RPL21 CHI3L1 HINT1 FSCN1 RBBP7 RPS10 HCLS1 CAPG H1-2 RPS28 H1-0 FAM107B GABARAPL2 RAN CAPZA1 CNBP SEC23A CDA PTBP3 LGALS1 PEBP1 EHD1 UBAP2L F13A1 HSPA9 RAB1A RAB32 SH3BGRL3 ANXA6 HAT1 NACA TBCA PCBP2 FUBP1 PCBP1 EIF4A3 CLIC1 CDK1 CFL1 CSE1L CAP1 GCDH HNRNPR RPL28 SNRPA1 RBMX RPL18 SNRPB GLIPR2 MVP COPG2 DDX5 MIF RPL36A SHMT2 ARF6 RPL19 IQGAP1 CST7 BLVRB WDR11 CYRIB PIN4 CD63 MTREX CTSC PSMA1 BPI RPLP0 CAPN1 RPS19 DDX21 PFN1 OLA1 PGK1 CAPNS1 PPP2R2A RAB27A PTMA GMDS MYH9 RPL37A SF3B3 ABHD10 RPL10A PSMA3 GNB1 MCM2 PPT1 RPS6 RPS8 RPL7A PRDX6 RPL9 PRG2 EIF4A1 PHGDH MARCKSL1 ARL6IP5 S100A9 REEP5 SULT1A1 ACTB ATXN2L RAC2 SRRM2 RHOG YTHDF2 PPAT GPI

Column: 41467_2021_23667_MOESM5_ESM.xlsx-integrated_heatmap_prots-gene
Caption: for blasts and the combined group of LSC & progenitors (Fig. 4b, Supplementary Data **2**)  Supplementary Data 2
Genes (454): MANF SEPTIN7 GBE1 RPL10A SFPQ SNRPD2 GNAI2 MNDA H3-4 ATP5MK RAP1B TFAM RPL37 ARPC4 WDR1 LAMP1 CDC42 RPS25 NPC2 CTSG ARL6IP5 COXFA4 RPS7 ACTA1 RAB1A RPS18 GNG5 RPL6 HSPD1 RPS28 RPL10 HMGB2 S100A8 PPT1 RARS1 IDH1 PSMA3 PRPS1 S100A11 RBBP4 GRN DECR1 SF3B2 HDAC1 STOM HK3 VIM SRM RPL15 IQGAP1 HSPA8 BUB3 LGALS1 COPB2 GTF2I HMGA1 DNAJC8 PHGDH SET PCMT1 ADA NAP1L4 HNRNPF RPL13A HSPE1 FABP5 RPLP2 GNB2 NCF4 HCLS1 RBM3 SERPINB2 RAB10 DNAJA1 DNM2 NUCLEOLIN RPL36A LAMP2 SUMO1 ANXA4 FAU OLA1 PAICS MCM2 ST13 PLEK RPL12 G6PD LRRC59 RPL4 DHX15 ITGB2 PDCD4 SLC2A3 RPL27 CAPZA1 MATR3 STING1 TOP1 CYCS SPCS2 B2M TKT RPS20 RBM39 LDHB RPS10 CAPZB CST7 AP1G1 DAZAP1 NUDC EIF4G1 RHOA RAB27A EEF1G SHMT2 ANXA7 PA2G4 GOT2 RPL23 RPS6 FERMT3 PCNA BLVRB AHCY CSE1L TRIM28 RPS24 RPS5 ACTN1 PLEC IARS1 CACYBP RANBP2 DDX5 S100A12 FAH AARS1 PRDX6 RPL17 CAPG ATP6V1E1 HP1BP3 NME1 CD44 SLC25A5 RPS16 MACROH2A1 ASAH1 ANXA5 RNASE3 FCER1G LASP1 DBNL ABCE1 GLO1 COPE LTA4H SRSF1 SNRPB FAM107B PARP1 PRTN3 YWHAZ RCC2 MAPK1 PTGES3 YWHAB FSCN1 DUT CDK1 NAMPT CTSS UBAP2L PGD RPS2 HNRNPA3 PYGL HMGB1 FUBP1 FKBP4 PSMA1 GART NOP58 SH3BGRL3 BTF3 FKBP5 COTL1 ARPC2 RPS12 ARHGDIB MYO1F C1QBP EIF3M ADSS2 ETF1 TCP1 RAN PRDX2 GM2A CNBP MYH9 ATIC RPL19 RPL27A SNRPA ATP6V1G1 PFN1 PHF5A SERPINB10 LCP1 ATP5MC1 CAP1 RPL35A RPS21 GRB2 MYL6 ELANE LBR EFHD2 GNB1 PYCARD HARS1 TECR FBL SF3B3 CLIC1 RPS4X BPI VASP ANXA2 KARS1 SLIRP PDHB AZU1 RPL37A PTMA MCM6 RPS14 RPS9 RNPEP PRDX5 NAP1L1 EEF2 RCSD1 RPS11 NAT10 RPL23A DHRS4 RPL9 CYRIB HNRNPK AHSA1 CCT4 CORO1A CTSD EWSR1 ANPEP PLIN3 EIF5A ESYT1 S100A4 SRP14 GPX1 CFL1 RPS27 NUCKS1 RAC2 GLS H1-3 MTHFD1 SLTM RPS8 NUDT5 KPNA1 HEBP1 PNP CMPK1 SRSF2 MCM5 THRAP3 HEXB P4HB PCBP2 PSMC1 RPSA SAR1A STMN1 SH3BGRL SNRPA1 DPP7 RPS19 LPCAT2 TAF15 MAPK14 HMGN4 PSAT1 EEF1A1 GSTO1 ALDH18A1 CTSZ EEF1B2 TBCA RPL3 HLA-DRB1 SAFB TLN1 RPL18 RPS3A MCM3 ABHD14B DDX39A LGALS9 TRA2B NOLC1 SSRP1 GCA RPS13 SERPINA1 DDX21 DDX3X FEN1 SERBP1 S100A9 ARPC1B ANXA11 MAT2A RPL31 S100A6 ATP6V1A PSAP SARNP RAB7A RPL36 EIF4A1 UGP2 ILF2 ZYX ATP6V1B2 ETHE1 MCM4 FKBP3 ILK H1-2 ANXA6 SEPTIN6 NOP56 HMGN2 CSTB NPM1 CTSA LYN TMSB4X NAA15 VPS35 TPP1 RUVBL2 RSL1D1 RPL34 ATP5F1E SOD1 FUS ARPC5 GSN IPO5 VAT1 SSB RPL35 APMAP EIF4B SEC22B PRPF8 NACA H1-0 PTPN6 RPL28 RPL26 HNRNPA1 CYB5R3 BANF1 STT3A ME2 RPA1 HNRNPA0 ANXA3 SRGN RNASE2 MIF ATP5PD RPL21 LYZ RPL30 CAPN1 NIPSNAP3A HLA-B GNS DDX1 PEBP1 RPS3 EIF3G PRKCD RPS15A PDIA6 GPI WAS ARPC3 HINT1 MPO GMFG OSTF1 DEK RPL32 ACTB PRDX1 FARSB H1-10 MAT2B CALR RPL13 RPS27A TPM4 SRSF3 UFM1 MCM7 NAGK U2AF2 MAPRE1 NONO ARF6 ANXA1 FCN1 HNRNPL RPL5 TXNDC12 RAB32 G3BP1 SNRPD1 HSP90AB1 RPS23 SYK PFAS EIF4A3 APBB1IP NIBAN1 RHOG RNASET2 APEX1 ARL8B KPNB1 VDAC1 SERPINB1 FLNA RPL7A
